Paper: PMC12698818
Source: Rummagene, which extracts columns of genes from supplementary tables. Genes are given as human symbols even where the study used another organism, and not in the table's order.

Column: 13402_2025_1118_MOESM4_ESM.xlsx-Sheet1-Unnamed_2
Genes (134): ERBB3, CDH5, HGS, LCP2, ITGB3, GAB1, TEK, PLD2, CTTN, CRK, SHC1, MAPK9, IKBKB, CTNND1, RET, GTF2I, AKT1, STAT5A, DAB1, KCNB1, ZAP70, FER, FLT1, IL7R, WAS, VAV1, RAD52, PXN, NTRK1, DOK1, LAT, BTK, CD247, FRS2, IL10RA, DAPP1, WASF1, PLCG1, EPOR, GAB2, CD22, STAT1, SYK, GSK3A, MET, EFNB1, PTPN6, JAK1, RGS16, MUC1, STAT2, PTPRA, RAF1, IL3RA, GRB10, PDGFRB, ERBB2, CASP9, STAT6, BCAR1, EPB41, SNCA, EFNB2, KIT, PTK2, CDK1, ARAF, PTPN11, CD28, TP73, DOK2, CTNNB1, CBL, CLDN6, CD5, DDX5, CAV1, IGF1R, FYN, WWOX, PPP2CA, HCK, IFNGR1, EZR, ICAM1, CRKL, GRIN2B, PLCG2, PRKCD, PTK2B, STAT4, PRKD1, MAPK14, KDR, BLNK, IL13RA1, PIK3R1, FLT3, AXL, CSF1R, PIM1, CILK1, ITGB4, LCK, PTK6, CD19, VCL, INSR, STAM2, PRKCA, BCR, LYN, KCNA3, TYK2, PECAM1, ABL1, IL4R, ERBB4, VAV2, RAPGEF1, EGFR, NTRK2, CLDN3, MAPK15, NFKBIA, ALK, FGFR1, RAD51, TNK2, STAT3, CLDN7, SRC, BMX, ARHGAP35

Column: 13402_2025_1118_MOESM5_ESM.xlsx-All_the_identified_proteins-Gene_names
Genes (236): S100A7, SERPINC1, PSMB5, DSP, XRCC6, APOA1, YJU2, LCN2, MPO, S100A14, DMKN, LCORL, S100P, HAL, PCLO, ANK3, GAPDH, NSF, TMED10, DCD, KNG1, SHROOM3, C3, PKM, ATAD3B, TMPO, MS4A10, PGK1, DSC3, SERPINB12, GOT1, HSP90AB1, SBSN, ACVR2A, TLN1, CCT7, TPM3, FARSB, C1QBP, LRP1B, CCT3, A2ML1, CDSN, RPLP2, HNMT, TRIM29, COL1A2, EEF2, XRCC5, POF1B, ANXA5, APOC3, SERPINB3, TGM1, FGB, ARCN1, RPL11, PDE8B, PSMD3, S100A7A, APOB, YWHAE, ALDH9A1, VCL, KCTD4, JUP, SPAG1, PSMC1, EPPK1, RPS8, RNF128, S100A11, TKT, CDK10, EIF6, TTC22, SEMG1, PSMD2, ACTR2, OXSR1, ANXA1, PSMA3, TSNARE1, HPX, DNMT1, VPS35, SERPINB4, ACP3, LMNB2, MCM7, PSMA5, ANKLE2, SERPINB5, ENDOD1, A2M, LACRT, AHNAK, BLTP2, LGALS3, MDH2, RARS1, IDH1, CSTB, GLRX, NCCRP1, LUM, CALML5, PKP1, NPEPPS, ANXA4, NEU2, MDN1, LYZ, PPP2R1A, CALML3, SPIN4, DNM2, ARG1, PTPRA, TXN, GOT2, AZGP1, GPX1, CCT8, MYH14, DYNC1I2, ACADVL, RPS14, PKP3, ALOX12B, TUBB, CERK, SFN, INPP5B, ECM1, RPL13, EIF3A, HRNR, ANXA11, MARCHF7, WARS2, KPNB1, TUFM, FGA, GSDMA, CAPG, COL1A1, TGM2, PRDX2, ELANE, CSTA, FABP5, CBLIF, MUSK, GM2A, AHSG, EIF4B, SERPINB1, STIP1, ERO1A, SERBP1, CAMSAP1, S100A9, TALDO1, GARIN5B, TF, GLUL, KPLCE, SRL, HSP90AA1, FGG, EHD4, DRC2, DSG1, CAPN7, PFN1, TBC1D10C, PA2G4, PBDC1, EIF3D, PCNX2, GNAT1, TARS1, PRSS3, VDAC1, CCT6A, RB1CC1, GSTP1, TDRD3, LGALS7, EEF1G, CAT, RNF149, CDCP1, FLG, AHCY, SOD1, H4C1, ADPRM, DAB2IP, VDAC3, SCGB2A1, CASP14, BICD2, MPP1, DSG2, ASPRV1, PRDX1, SLURP2, FSCN1, HSPA2, FLG2, NPRL2, CCT4, ANKDD1B, IVL, MYH9, KPRP, CAPN1, S100A8, CALCOCO1, HSPB7, IRS4, SMR3B, PIP, CD320, RPTOR, HNRNPK, SERPINA12, ATP6V1C1, DDX3X, LTF, F2, APOD, ATP6V1A, DSC1

Column: 13402_2025_1118_MOESM5_ESM.xlsx-Proteins_modified_by_ST6GAL1-me-Gene_names
Genes (10): PCNX2, MDN1, PITRM1, ATP6V1C1, BICD2, GARIN5B, ANKDD1B, HSPB7, MUSK, CAMSAP1
